Gene lists read by software from the paper's tables and supplementary files (Rummagene). Names were converted to human gene symbols, whatever the organism studied; row order is not kept.

Genes (143): A1BG A2M ACE ADA2 AFM AGT AHSG AMBP ANGPTL3 APCS APOB APOC4 APOD APOF APOH APOM ART4 ATRN AZGP1 BCHE BTD C1QA C1RL C2 C3 C4A C4B C4BPA C4BPB C5 C6 C7 C8A C8B C9 CCDC126 CD14 CD163 CD48 CD55 CFB CFH CFHR1 CFHR3 CFHR4 CFHR5 CFI CFP CHIT1 CLU CNDP1 CP CPB2 CPN2 CRISPLD2 CSF1 CSF2 EGFR ERVMER34-1 F11 F12 F13A1 F13B F2 F5 F8 FETUB FGA FGB FGG FLT1 FN1 FOLR1 FOLR3 FUT6 GC GPLD1 HDGF HGFAC HP HPX HRG IGFALS IGFBP3 IL12B IL24 IL31 IL4 IL6R INHBA ITIH1 ITIH2 ITIH3 ITIH4 JCHAIN KL KLKB1 KNG1 LCAT LGALS3BP LILRA2 LPA LRG1 MASP1 MEGF6 ORM1 ORM2 PCSK5 PDGFD PGLYRP2 PKDCC PLA2R1 PLG PLTP PON1 PROC PROZ PRSS23 QPCT RNASE2 SELENOP SEMA3F SERPINA1 SERPINA10 SERPINA11 SERPINA3 SERPINA4 SERPINA5 SERPINA7 SERPINC1 SERPIND1 SERPING1 SHBG SMPD1 SNED1 SORL1 TF THSD7A TTR VCAN VIP VTN VWF
Column: 41467_2025_57916_MOESM9_ESM.xlsx-Figure_4D-Unnamed_2

Genes (142): A1BG A2M ACE ADA2 AFM AGT AHSG AMBP ANGPTL3 APCS APOB APOC4 APOD APOF APOH APOM ART4 ATRN AZGP1 BCHE BTD C1QA C1RL C1S C2 C3 C4A C4B C4BPA C4BPB C5 C6 C7 C8A C8B C9 CCDC126 CD14 CD163 CD48 CD55 CFB CFH CFHR1 CFHR3 CFHR4 CFHR5 CFI CFP CHIT1 CLU CNDP1 CP CPB2 CPN2 CRISPLD2 CSF1 CSF2 EGFR ERVMER34-1 F11 F12 F13A1 F13B F2 F5 F8 FETUB FGA FGB FGG FLT1 FN1 FOLR1 FUT6 GC GPLD1 HDGF HGFAC HP HPX HRG IGFALS IGFBP3 IL12B IL24 IL4 IL6R INHBA ITIH1 ITIH2 ITIH3 ITIH4 JCHAIN KL KLKB1 KNG1 LCAT LGALS3BP LILRA2 LPA LRG1 MASP1 MEGF6 ORM1 ORM2 PCSK5 PDGFD PGLYRP2 PKDCC PLA2R1 PLG PLTP PON1 PROC PROZ PRSS23 QPCT RNASE2 SELENOP SEMA3F SERPINA1 SERPINA10 SERPINA11 SERPINA3 SERPINA4 SERPINA5 SERPINA7 SERPINC1 SERPIND1 SERPING1 SHBG SMPD1 SNED1 SORL1 TF THSD7A TTR VCAN VIP VTN VWF
Column: 41467_2025_57916_MOESM9_ESM.xlsx-Figure_S8B-Unnamed_2

Paper: PMC11906852
